Paper: PMC11371906
Gene lists read by software from the paper's tables and supplementary files (Rummagene). Names were converted to human gene symbols, whatever the organism studied; row order is not kept.

Column: wnt1_supplementary_figures_jbmr_20240701_zjae123.pdf-3-CLDRNA5_M_SEPM1A3G_CAV1_SPEALMMAD_3IFDPCPDODHX7L_ADGRL4_RNASE6_CILIPGF2BP3_CDH5_I27_PTPRB
Genes (5): ASPN COL8A2 CXCL14 ECRG4 MFAP4

Column: supplemental_table_1_scrna-seq_population_markers_zjae123.xlsx-Figure_5B-Gene
Genes (1981): A2M A4GALT AAK1 ABCA6 ABCA8 ABCA9 ABCC9 ABHD2 ABHD5 ABI2 ABI3BP ABLIM3 ACADVL ACAN ACKR3 ACO1 ACTA2 ACTB ACTG1 ACTN1 ACTR2 ACTR3 ACVR2A ACVRL1 ADAM10 ADAM12 ADAM28 ADAM9 ADAMTS1 ADAMTS17 ADAMTS18 ADAMTS2 ADAMTS4 ADAMTS9 ADAMTSL3 ADARB1 ADCY2 ADCY3 ADD3 ADGRD1 ADGRG2 ADGRL2 ADI1 ADIRF ADK AEBP1 AFDN AGT AHNAK AHR AIMP1 AKAP12 AKIRIN1 AKIRIN2 AKR1A1 AKR1C1 AKR1C2 AKR1C3 AKT3 ALDH1A1 ALDH1A3 ALDH1L2 ALDH2 ALG9 ALPL ALX4 AMD1 AMFR AMOTL1 AMOTL2 ANGPT1 ANGPT2 ANGPTL1 ANGPTL4 ANK2 ANK3 ANKH ANKRD10 ANKRD12 ANKRD36C ANKRD44 ANKRD9 ANO1 ANO10 ANOS1 ANP32B ANXA1 ANXA2 ANXA4 ANXA5 ANXA7 AOPEP APBA2 APBB1IP APCDD1 APLNR APLP2 APOD APOE APOL1 APOL4 APOL6 APP AR ARGLU1 ARHGAP15 ARHGAP18 ARHGAP21 ARHGAP23 ARHGAP26 ARHGAP28 ARHGAP29 ARHGAP35 ARHGDIB ARHGEF19 ARHGEF3 ARID5A ARID5B ARIH1 ARIH2 ARL16 ARL2BP ARL4A ARL4C ARL6IP1 ARL6IP5 ARMH4 ARPC1B ARPC2 ARPC5 ASAP1 ASPN ASS1 ATF3 ATL3 ATN1 ATP1A2 ATP1B1 ATP2B1 ATP2B4 ATP5F1D ATP5F1E ATP5IF1 ATP5MC2 ATP6AP2 ATP6V0E1 ATP6V1D AUTS2 AXL B2M B4GALT1 BACE2 BAMBI BASP1 BAZ1A BBLN BCL2L11 BCL3 BCL9L BEX3 BGLAP BGN BHLHE41 BIN1 BLOC1S2 BLTP1 BLVRB BMERB1 BMP2 BMP2K BMP5 BMPER BNC2 BNIP3L BOC BORCS7 BSG BST2 BTG1 BTG2 BTG3 BTN3A2 BZW1 C11orf87 C11orf96 C16orf89 C1GALT1 C1QTNF1 C1QTNF2 C1QTNF6 C1R C1S C1orf122 C3 C5orf24 C6orf89 C7 CAB39L CACNB4 CADM1 CADM3 CALD1 CALHM2 CALM1 CALM2 CALR CALU CAMK2D CAMK2N1 CAMTA1 CAPZB CARD6 CAV1 CAVIN1 CAVIN3 CBLB CBLN2 CBR1 CBR3 CCBE1 CCDC125 CCDC14 CCDC152 CCDC170 CCDC3 CCDC47 CCDC68 CCDC69 CCDC80 CCDC85B CCDC88A CCDC93 CCL13 CCL2 CCN1 CCN2 CCNL1 CCT6A CD109 CD14 CD151 CD200 CD200R1 CD24 CD248 CD276 CD302 CD4 CD44 CD55 CD59 CD63 CD74 CD81 CD83 CD9 CDC42EP1 CDC42EP3 CDC42EP4 CDC42EP5 CDH11 CDH15 CDH2 CDIPT CDK14 CDK19 CDKN1C CDKN2C CDKN2D CDON CEBPA CEBPB CEBPD CELF2 CEMIP2 CEP170 CEPT1 CERCAM CES1 CFAP69 CFAP97 CFB CFD CFH CGREF1 CH25H CHD1 CHD3 CHI3L2 CHL1 CHLSN CHMP1B CHMP3 CHN1 CHPF CHRD CHRDL1 CHST1 CILP2 CIMAP1B CKB CLDN10 CLEC11A CLEC3B CLIC1 CLIC4 CLMP CLSTN3 CLTB CLU CMKLR1 CMTM3 CMTM8 CMYA5 CNKSR3 CNN2 CNN3 CNOT7 CNTN1 CNTNAP2 COL10A1 COL11A1 COL12A1 COL13A1 COL14A1 COL15A1 COL16A1 COL18A1 COL1A1 COL1A2 COL21A1 COL26A1 COL27A1 COL28A1 COL3A1 COL4A1 COL4A2 COL5A1 COL5A2 COL5A3 COL6A1 COL6A2 COL6A3 COL8A1 COL8A2 COL9A3 COLEC12 COMP COMT COPB2 COPZ2 COTL1 COX7A1 COX7C COXFA4 COXFA4L2 CP CPE CPEB4 CPED1 CPQ CPXM1 CPXM2 CRABP1 CRABP2 CREB3L1 CREB3L2 CRELD2 CRIM1 CRIP1 CRIP2 CRISPLD1 CRISPLD2 CRLF1 CRYBG3 CSF1 CSGALNACT1 CSNK1A1 CSRNP3 CSRP1 CSRP2 CST1 CST3 CSTA CSTB CTDSPL CTHRC1 CTNNA1 CTNNAL1 CTNNB1 CTNND1 CTSC CTSF CTSH CTSK CTSL CTSO CTSS CX3CL1 CXCL12 CXCL14 CXCL16 CXCL2 CXCL3 CXCL8 CYB5A CYB5D1 CYB5R3 CYBRD1 CYGB CYP1B1 CYSTM1 CYTH3 CYTL1 DAAM1 DAAM2 DAB2 DACT1 DAPK2 DAPK3 DAPL1 DBI DBT DCHS1 DCLK1 DCN DCTN6 DDAH2 DDIT4 DDR2 DDT DDX3X DDX5 DEGS1 DEK DEMA1 DENND2B DEPP1 DEPTOR DESI2 DGKH DHCR24 DIAPH1 DIO2 DIPK1C DIPK2A DIRAS3 DKK3 DLC1 DLG2 DLG5 DLX5 DLX6 DMD DMXL2 DNAJA1 DNAJB1 DNAJB9 DNLZ DNM2 DOCK10 DPEP1 DPP4 DPT DPYSL2 DPYSL3 DSE DSEL DSTN DSTYK DUSP1 DUSP4 DUSP5 DUSP6 DYNC2H1 DYNLL1 DYNLT3 EBF1 EBF2 EBF3 EBPL ECE1 ECM1 ECM2 ECRG4 EDIL3 EDNRA EDNRB EEA1 EEF1A1 EEF1B2 EEF2 EEIG2 EFEMP1 EFHD1 EFNA1 EFNA5 EFNB2 EFR3A EGFL6 EGFR EGR1 EGR2 EHD1 EHD2 EIF1B EIF3E EIF4B EIF4E EIF4G2 EIF5 ELK3 ELL2 ELN ELOVL3 EMC7 EMCN EMD EMID1 EML4 EMP1 EMP2 EMP3 ENAH ENC1 ENDOD1 ENG ENPEP ENPP1 ENPP2 ENTPD1 EPAS1 EPB41L2 EPB41L4B EPCAM EPDR1 EPHA2 EPHA3 EPHA4 EPHB2 EPHX1 EPS15 EPS8 EPSTI1 ERCC1 ERF ERRFI1 ERV3-1 ESD ESM1 ESYT2 ETHE1 EVL EYA1 EYA2 EZR F2R F3 FADS1 FAM107B FAM13A FAM13C FAM162A FAM177A1 FAM20C FAM241A FAM3C FAM43A FAM89A FAP FAS FAT1 FAT3 FBLN1 FBLN2 FBLN5 FBLN7 FBN1 FBXO22 FBXO30 FBXO32 FBXW7 FCGRT FDFT1 FDPS FERMT2 FEZ2 FGF10 FGF7 FGFR1 FGFR2 FGFR3 FHL1 FHL2 FHOD1 FHOD3 FILIP1 FILIP1L FKBP10 FKBP1A FKBP2 FKBP7 FLNB FLRT2 FLRT3 FLYWCH2 FMNL1 FMNL3 FMO2 FMO3 FMOD FN1 FNBP1 FNDC1 FOS FOSB FOXC1 FOXC2 FOXN3 FOXO3 FOXS1 FRAS1 FREM1 FRMD4B FRMD6 FRZB FSCN1 FSTL1 FTH1 FTO FUS FXR1 FXYD1 FXYD6 FYN FZD4 FZD5 FZD8 G0S2 GAB1 GABARAPL2 GABRE GADD45B GALNT1 GALNT2 GALNT5 GAPDH GAREM1 GAS1 GAS6 GASK1B GBP1 GBP2 GBP3 GCC2 GCH1 GCHFR GDF10 GDI2 GEM GFRA1 GGT5 GHR GJA1 GLA GLCCI1 GLDN GLI3 GLIPR1 GLIPR2 GLIS2 GLIS3 GLT8D1 GLT8D2 GLUL GMDS GMFG GNA12 GNAI1 GNAL GNAS GNB1 GNG11 GNG12 GOLGA8A GOLGA8B GOLIM4 GOLM2 GPBP1 GPC1 GPC3 GPC4 GPC6 GPD1L GPM6B GPNMB GPR88 GPRC5A GPRC5B GPRC5C GPSM1 GPX4 GPX7 GREM1 GREM2 GSN GSTP1 GTF2I GUCY1A1 GUK1 GXYLT2 GZMK H2AJ H3-3B H4C3 HACD3 HAPLN1 HAPSTR1 HAS1 HAS2 HCFC1R1 HDAC4 HDLBP HEBP1 HEBP2 HEG1 HELB HES4 HEY1 HEYL HGF HIC1 HIF1A HINT1 HIPK1 HIVEP1 HK2 HLA-A HLA-B HLA-C HLA-DRB1 HLA-E HLA-F HMCN1 HMGB1 HMGB2 HMGCS1 HMGN3 HMOX1 HMOX2 HNMT HNRNPA2B1 HNRNPAB HNRNPDL HNRNPK HNRNPM HNRNPU HOMER2 HOXA10 HOXD8 HP HS6ST1 HSBP1L1 HSD11B1 HSF2 HSP90AA1 HSP90AB1 HSP90B1 HSPA1A HSPA5 HSPB1 HSPB6 HSPE1 HSPG2 HTRA1 HTRA3 HYCC1 IAH1 IBSP ICAM1 ICAM4 ID1 ID2 ID3 ID4 IDI1 IDS IER2 IER3 IER5L IFI27 IFI6 IFIT3 IFITM1 IFITM10 IFITM2 IFITM3 IFNGR2 IFRD2 IGF1 IGFBP2 IGFBP3 IGFBP4 IGFBP5 IGFBP6 IGFBP7 IGSF10 IGSF3 IL11RA IL18R1 IL1R1 IL32 IL4R IL6 IL6ST INAFM1 INHBA INMT INSC INSIG1 INSIG2 INTS6 INTU IPMK IQGAP1 IRF1 IRF2BP2 IRF2BPL IRS2 IRX3 ISCU ISG15 ISLR ISM1 ISYNA1 ITGA1 ITGA10 ITGA11 ITGA8 ITGB1BP1 ITGB2 ITGB5 ITGBL1 ITIH5 ITM2A ITM2B ITM2C JAG1 JAK1 JAM3 JCAD JDP2 JMJD1C JOSD1 JTB JUN JUNB JUND KALRN KAT2B KAZN KCNE4 KCNJ15 KCNK1 KCNK17 KCNMA1 KCNMB4 KCTD12 KDELR2 KDELR3 KDM6B KIAA0040 KIAA1217 KIAA1755 KIF16B KIF1B KIF21A KIF26B KIFAP3 KIT KITLG KLF10 KLF13 KLF2 KLF6 KLF7 KLF9 KLHL13 KLHL21 KLHL3 KLK4 KMT2C KMT2E KNOP1 KPNA2 KPNA3 KRAS KSR1 KTN1 L1TD1 LACTB LAMA2 LAMA4 LAMB1 LAMB2 LAMC1 LAPTM4A LARP4 LARP6 LAYN LBP LCORL LDHA LDLR LEF1 LEPR LEPROT LGALS1 LGALS3 LGALS3BP LGMN LHFPL6 LIF LIFR LIMA1 LIMCH1 LIMD2 LIMS1 LMCD1 LMO2 LMO4 LMO7 LMOD1 LOXL1 LPAR1 LPAR6 LPL LPP LRP1 LRP4 LRPAP1 LRRC1 LRRC15 LRRC17 LRRC32 LRRC75A LRRFIP2 LRRK2 LRRN3 LSAMP LSP1 LTBP1 LTBP2 LTBP4 LTC4S LUM LURAP1L LXN LY6E MAF MAFB MAFF MAGED1 MAGED2 MAGEH1 MAGI1 MAGT1 MAMDC2 MAN1A1 MAN1C1 MAP1A MAP1B MAP2K3 MAP2K6 MAP4 MAP4K4 MAP7D3 MAP9 MAPK3 MARCKS MARCKSL1 MATN2 MBD2 MBNL1 MCAM MCC MCFD2 MCL1 MCTP2 MDFI MDFIC MDK MEAF6 MED11 MEDAG MEF2A MEF2C MEGF10 MELTF MEOX2 MEPE MEST METRNL MFAP2 MFAP4 MFAP5 MFGE8 MFSD2A MGLL MGMT MGP MGST1 MGST3 MIB1 MICAL2 MICOS10 MICOS13 MICU1 MID1 MIDN MIER1 MLEC MMD MME MMP11 MMP13 MMP16 MMP2 MMP23B MMP9 MN1 MPC1 MPG MPHOSPH6 MPPED2 MPRIP MPZL1 MRAP MRAS MRC2 MRNIP MRPL32 MRPS21 MRPS26 MRPS6 MSC MSMO1 MSRB3 MSX1 MT-ATP6 MT-CO1 MT-CO2 MT-CO3 MT-CYB MT-ND1 MT-ND2 MT-ND3 MT-ND5 MT1X MT2A MTARC2 MTCL2 MTPN MTUS1 MX2 MXRA5 MXRA7 MYADM MYC MYH10 MYH9 MYL12A MYL12B MYL6 MYL9 MYLIP MYLK MYO10 MYO18A MYO1B MYO1D MYO1E MYO6 MYO9A MZT2A MZT2B N4BP2 NABP1 NACA NAMPT NAV2 NAV3 NBL1 NBPF19 NCALD NCAM1 NCAM2 NCBP3 NCK2 NCOA4 NCOA7 NDC80 NDNF NDRG2 NDUFAB1 NDUFAF8 NDUFS1 NDUFS7 NEDD9 NEGR1 NET1 NEXN NFATC4 NFE2L2 NFIA NFIB NFIC NFIL3 NFIX NFKB1 NFKBIA NFKBIZ NGFR NHSL2 NID1 NIN NINJ1 NIPBL NMB NME4 NNMT NOTCH2 NOTCH3 NPC2 NPDC1 NPNT NPR3 NR1D2 NR2F2 NR3C1 NR4A1 NR4A2 NR4A3 NREP NRK NRP1 NRP2 NRXN3 NSA2 NSG1 NT5C2 NT5E NTAN1 NTN4 NTRK2 NUCB2 NUDT4 NUFIP2 NUPR1 OAF OAZ1 ODC1 OFD1 OGN OLFML2A OLFML2B OLFML3 OMD OSBPL1A OSBPL8 OSBPL9 OSR2 OST4 OSTF1 OTUD7B P2RY1 P3H1 P3H2 P4HA1 P4HA2 P4HA3 P4HB PABPC1 PAK1 PAK3 PALLD PALMD PAM PANX1 PAPPA PAPSS1 PAPSS2 PARD3B PARD6G PARP14 PARVB PBDC1 PBX1 PBX3 PCDH7 PCDH9 PCF11 PCGF5 PCOLCE PCSK5 PCSK7 PCYOX1 PDCD4 PDCD6 PDE10A PDE4B PDE4D PDE5A PDE7B PDE8B PDGFD PDGFRA PDGFRB PDGFRL PDIA3 PDLIM3 PDLIM5 PDZRN4 PEA15 PEAK1 PEAR1 PEG10 PER2 PFKFB3 PGAM1 PGD PGF PHACTR2 PHF14 PHLDA1 PHLDA2 PHLDA3 PHLDB1 PHLDB2 PHPT1 PID1 PIGT PIK3R1 PIK3R3 PIM3 PIR PITPNC1 PKDCC PKM PLA2R1 PLAAT3 PLAC9 PLAT PLAU PLAUR PLBD2 PLCB1 PLEKHA5 PLEKHG2 PLEKHH2 PLEKHH3 PLIN2 PLP2 PLPP3 PLPPR3 PLSCR1 PLSCR4 PLTP PLXDC1 PLXDC2 PLXNA4 PLXND1 PMAIP1 PMEPA1 PMP22 PNPLA2 PNRC1 PODN PODNL1 POLE4 POLR1F POLR2B POLR2L PON2 PON3 POSTN PPARG PPDPF PPFIA2 PPFIBP1 PPFIBP2 PPIB PPIC PPP1CB PPP1CC PPP1R10 PPP1R14A PPP1R15A PPP1R15B PPP1R3B PPP1R7 PRAF2 PRDM5 PRDX1 PRDX3 PRDX5 PRELP PRICKLE1 PRKAA1 PRKACA PRKAR1A PRKG1 PRNP PROS1 PRRT2 PRRX1 PRRX2 PRSS23 PRSS35 PRXL2C PSAP PSENEN PSIP1 PSMB1 PSMB8 PSMB9 PSMC5 PSMD12 PSME1 PSME2 PSMG4 PTAR1 PTBP1 PTCH1 PTEN PTGDS PTGER4 PTGES3 PTGFR PTGFRN PTGIS PTGS2 PTH1R PTMA PTMS PTN PTPN11 PTPRD PTPRE PTPRF PTS PTTG1IP PTX3 PXDN PXK PYCR1 QKI RAB1A RAB20 RAB22A RAB23 RAB27B RAB31 RAB6A RABAC1 RABGAP1 RAC1 RACK1 RAD21 RAI14 RALGDS RAP1B RAPH1 RARRES1 RARRES2 RASAL2 RASD1 RASGRF2 RASL11A RASSF2 RASSF8 RB1CC1 RBBP6 RBFOX2 RBM25 RBM3 RBM39 RBM5 RBM8A RBMS1 RBMS3 RBP1 RBPMS RCAN2 RCN1 RCN3 RECQL REEP3 REL RERG RESF1 RETREG1 REV3L REXO2 RFLNB RFTN1 RGCC RGL1 RGS16 RGS18 RGS2 RGS3 RHBDL2 RHOA RHOB RHOBTB3 RIF1 RIMKLB RIPOR3 RNASE2 RNASEH2B RND3 RNF13 RNF130 RNF152 RNF180 RNF19A RNF213 RNF24 ROCK1 ROR2 RP2 RPL10 RPL10A RPL11 RPL12 RPL13 RPL13A RPL14 RPL15 RPL17 RPL18 RPL18A RPL19 RPL21 RPL22 RPL23 RPL23A RPL24 RPL26 RPL27 RPL27A RPL28 RPL29 RPL3 RPL30 RPL31 RPL32 RPL34 RPL35 RPL35A RPL36 RPL36A RPL36AL RPL37 RPL37A RPL38 RPL39 RPL4 RPL41 RPL5 RPL6 RPL7 RPL7A RPL8 RPL9 RPLP0 RPLP1 RPLP2 RPS10 RPS11 RPS12 RPS13 RPS14 RPS15 RPS15A RPS16 RPS17 RPS18 RPS19 RPS2 RPS20 RPS21 RPS23 RPS24 RPS25 RPS27 RPS27A RPS27L RPS28 RPS29 RPS3 RPS3A RPS4X RPS4Y1 RPS5 RPS6 RPS7 RPS8 RPS9 RPSA RRAS RRBP1 RREB1 RSL24D1 RSPO3 RTL8C RUNX1 RUNX2 S100A10 S100A13 S100A4 S100A6 S100A8 S1PR1 S1PR3 SAMD11 SAP30 SARAF SAT1 SATB2 SAV1 SBDS SBF2 SCARA5 SCARB2 SCD SCG2 SCIN SCP2 SCPEP1 SCRG1 SCRN2 SCUBE1 SCUBE3 SDC1 SDC2 SDC3 SDC4 SEC14L1 SEC61G SEL1L SELENBP1 SELENOF SELENOK SELENOM SELENOP SELENOS SELENOW SEM1 SEMA3C SEMA4A SEMA5A SEMA6D SEMA7A SEPTIN4 SEPTIN7 SEPTIN9 SERBP1 SERF2 SERINC1 SERINC5 SERP1 SERPINB9 SERPINE1 SERPINE2 SERPINF1 SERPING1 SERPINH1 SERTAD1 SERTAD2 SERTAD4 SETBP1 SETD7 SFPQ SFRP1 SFRP2 SFRP4 SGCB SGCD SGCE SGCG SGIP1 SGK1 SH3BGRL SH3BGRL3 SH3BP5 SH3D19 SH3PXD2A SHC1 SHISAL1 SHOX2 SHPRH SHROOM3 SIK2 SIRAL2 SIX1 SKP1 SLC16A4 SLC1A3 SLC20A1 SLC20A2 SLC22A3 SLC24A3 SLC25A37 SLC25A44 SLC25A5 SLC25A6 SLC27A3 SLC29A1 SLC2A10 SLC2A4RG SLC38A2 SLC3A2 SLC40A1 SLC44A1 SLC44A5 SLC5A3 SLC7A10 SLC7A2 SLC7A5 SLIT2 SLIT3 SLITRK6 SLK SLPI SLX9 SMAD1 SMAD3 SMAD5 SMAD7 SMAP1 SMARCA1 SMC4 SMCO4 SMG9 SMIM14 SMOC1 SMOC2 SMYD2 SNAI2 SNCG SNED1 SNRPD2 SNRPN SNX3 SNX7 SNX9 SOCS1 SOCS2 SOCS3 SOCS5 SOD2 SOD3 SON SORCS2 SOX4 SOX9 SP7 SPAG9 SPARC SPARCL1 SPATA6 SPATS2L SPHK1 SPINT2 SPOCK1 SPON1 SPON2 SPP1 SPPL2A SPRED1 SPRY1 SPSB1 SPTBN1 SPTSSA SPTY2D1 SQLE SQSTM1 SREBF1 SRGAP2 SRGAP3 SRGN SRP19 SRPK2 SRPRB SRPX SRPX2 SRSF11 SSBP3 SSC5D SSPN SSR2 SSR4 SSTR2 ST13 ST3GAL5 STAT1 STAT2 STAT4 STEAP1 STEAP2 STEAP4 STING1 STK17A STK17B STK38L STMN1 STMN2 STMN3 STOM STON1 STX16 STX18 STXBP6 SULF1 SULF2 SUMO2 SUMO3 SUSD2 SVEP1 SVIL SYNC SYNCRIP SYNE1 SYNE2 SYNPO2 SYT11 SYT12 TAB2 TACC1 TACR1 TAGLN TAGLN2 TANC1 TANC2 TANK TAP1 TBC1D1 TBC1D16 TBC1D2B TBC1D4 TBL1X TBL1XR1 TBX2 TCAF1 TCEA3 TCF4 TCF7L2 TENM3 TENT5A TERF2IP TF TFPI TGFB1 TGFB1I1 TGFB3 TGFBI TGFBR2 TGFBR3 TGM2 THAP2 THBS1 THBS2 THBS3 THBS4 THOC7 THSD4 THY1 TIAM1 TIAM2 TIFA TIMP1 TIMP2 TIMP3 TIMP4 TINAGL1 TJP1 TKT TLL1 TLN1 TM4SF1 TMA16 TMBIM4 TMED3 TMED5 TMEM108 TMEM119 TMEM132C TMEM141 TMEM150C TMEM167A TMEM176A TMEM176B TMEM204 TMEM43 TMEM50A TMEM54 TMEM59 TMEM59L TMEM64 TMEM87A TMOD3 TMSB10 TMSB4X TMTC1 TMTC2 TMX1 TNC TNFAIP2 TNFAIP3 TNFAIP6 TNFAIP8 TNFRSF12A TNFRSF19 TNFSF10 TNFSF12 TNFSF13B TNIK TNRC6C TNS1 TNS2 TNS3 TNXB TOMM7 TOP1 TP53I11 TPBG TPD52L2 TPI1 TPM1 TPM2 TPM3 TPM4 TPPP3 TPR TPST1 TPT1 TPX2 TRABD2A TRABD2B TRAM1 TRIB1 TRIB2 TRIM2 TRIM22 TRIM47 TRIM8 TRIM9 TRPM7 TSC22D1 TSC22D2 TSEN34 TSHZ2 TSPAN11 TSPAN14 TSPAN18 TSPAN4 TSPAN5 TSPAN7 TSPAN8 TTC3 TTYH3 TUBA1A TUBA1B TUBA1C TUBB TUBB2B TUBB4B TUBB6 TUSC3 TUT4 TXN TXNDC15 TXNIP TYMP UACA UBA52 UBAC2 UBB UBC UBE2D1 UBE2E2 UBE2G2 UBL3 UBP1 UBR1 UCHL1 UGCG UGDH UGP2 UNC5B UPF3A UPF3B UQCR11 UQCRB USH1C USP31 UTRN UXT VAMP5 VASN VCAM1 VCAN VCL VCP VDR VEGFA VEGFB VEZT VGLL3 VIM VIT VKORC1 VMO1 VMP1 VPS26C VSIG10 WASF2 WASF3 WASL WBP1L WDR1 WDR86 WIF1 WNT4 WSB1 WTAP WWP1 XAF1 XPA YBX1 YBX3 YME1L1 YWHAB YWHAG YWHAH YWHAQ ZBTB20 ZC3H12A ZC3HAV1 ZCCHC24 ZCRB1 ZDHHC14 ZDHHC2 ZEB1 ZEB2 ZFAND5 ZFHX3 ZFHX4 ZFP36 ZFP36L1 ZFP36L2 ZMYM5 ZNF106 ZNF117 ZNF207 ZNF267 ZNF292 ZNF331 ZNF362 ZNF385A ZNF395 ZNF493 ZNF503 ZNF521 ZNF532 ZNF608 ZNF609 ZNFX1 ZNHIT6
